Paper: PMC12240833
Source: Rummagene, which extracts columns of genes from supplementary tables. Genes are given as human symbols even where the study used another organism, and not in the table's order.

Column: 41380_2025_2927_MOESM2_ESM.xlsx-Index-Sheet_name
Genes (19): FAU, HTR1E, PSMD1, RPS13, RPS15, RPS16, RPS17, RPS18, RPS19, RPS20, RPS21, RPS23, RPS24, RPS25, RPS26, RPS27, RPS28, RPS29, RPS5
